Paper: PMC6145689
Gene lists read by software from the paper's tables and supplementary files (Rummagene). Names were converted to human gene symbols, whatever the organism studied; row order is not kept.

Column: oncotarget-09-33077-s003.xlsx-Sheet1-Unnamed_15
Caption: Even without peptide pre-fractionation, the combined use of TiO**2**
Genes (278): CREG1, HRC, MRC2, ACE, ICOSLG, INHBB, PODXL, FBN1, SLC39A6, AHSG, PEX11A, TTN, TSPAN1, FN1, PXDN, CDHR5, HEG1, RNASET2, PIK3IP1, LAMP1, THY1, CPN2, VTCN1, LSAMP, SERPINA7, CPB2, ADGRF5, LRP6, MMP8, PROC, PRSS23, MSLN, FSTL1, CD163, SPINT2, C1RL, MADCAM1, AFM, VTN, MFAP4, LRG1, CEACAM8, GREM1, SLC15A2, PLAU, HNRNPH2, CD7, MXRA8, SERPINA5, GLG1, TWSG1, F2, ORM1, CTSC, NECTIN1, S1PR3, CFI, VASN, IL6ST, WSB1, ASAH1, ASPN, S1PR1, CST6, CSF1, ZFP36L2, EVI2A, DNASE1, HAVCR2, SERPINC1, HSPG2, DSG4, COL6A1, SFRP4, TNC, LDHA, CPE, ADGRG2, FZD4, KLKB1, ACAN, NPY1R, BTN2A1, TSPAN6, GP2, LOX, SPARCL1, LTBP2, ADAMDEC1, LGALS3BP, CDH13, CP, LTF, NEGR1, SCUBE2, HP, FCGBP, PIGR, GNS, C7, LRP2, EGF, PILRA, NEB, TIMP1, BSG, AMBP, PSCA, CFH, APOD, MME, CLTRN, CD27, MMRN1, EDNRB, ATP5PD, FBLN1, RNF213, MRGPRF, GDF10, ATRN, ADGRG1, PON1, CSDE1, LGALS4, BST2, PCDH1, DKK3, PARM1, PRNP, FMOD, PTK7, PTGDS, LIFR, CD59, CEACAM5, GRN, TFPI, ASGR1, RNASE2, TMPRSS2, ARHGEF2, ITGAM, FGFR1, CD14, DSC2, GINM1, DAG1, SERPING1, GGT5, AXL, SSH1, AZGP1, ANPEP, FGL2, EDNRA, FOLR1, LRP10, RNASE1, LYVE1, SUSD2, PRCP, TOMM6, SERPIND1, PCDHGC3, DPEP1, CDH6, OLFM4, CADM1, SERPINA4, PVR, MPO, ACP3, CRIPT, GAA, C3, CADM2, CPM, ROBO4, NBL1, BGN, YIPF3, FAM234A, CADM4, CNR1, LRP1, IGFBP3, LMAN2, JCHAIN, GFRA1, PTTG1IP, C1orf159, F2R, TNFRSF11A, ITGB2, ISLR, WFDC2, ADAMTS2, FETUB, PROM1, UMOD, CHL1, COLEC12, IL4R, ICAM1, NSMCE1, FAM174B, F10, ELANE, HLA-A, TRB, BTD, TNFRSF1A, NUCLEOLIN, ADAM8, FADS2, KLK11, A1BG, CGA, CCT3, CILP, OPCML, TF, CCL24, LAIR1, CLMP, MMRN2, TINAG, DSG1, GTF3C1, PPIL1, ORM2, APOF, LUM, LSMEM2, SERPINA1, KNG1, HAO2, AZU1, GOLM1, F12, TNR, CD276, CUBN, SERPINA6, IL18BP, NPTXR, KCNE3, BCAM, WBP1, CD177, LCN2, SERPINA3, CLU, GMPS, HYOU1, PSAP, FAM174A, VCL, PI16, ACP2, PLBD1, SLC44A2, PTPRN, ITM2B, ICAM2, EPHA1, APOH, LTBP4, CDH11, GLB1, SBNO1, LAMP2, CD44, QPCT, HPX, CTSA, SEMG2

Column: oncotarget-09-33077-s011.xlsx-Sheet1-Unnamed_21
Caption: non-modified peptides were unaltered in abundance when comparing between the PCa and BPH urine (**Supplementary Table 10**)
Genes (663): ANTXR1, EDN3, H1-0, AHSP, JSRP1, PTTG1IP, PDGFRB, ENPEP, CAP1, CD44, RDX, COLEC12, HNRNPK, PRDX2, C4BPA, GLB1, TMOD3, SERPING1, ADM, PRDX1, LPA, CNTFR, F2, CADM1, NEO1, ISLR, PADI4, NUTF2, SKP1, SLC4A1, ZNF836, EFEMP1, EGF, FLOT2, STOM, APOBR, TNFRSF14, IFNAR2, DMTN, FGG, FGA, PGD, SRI, CDH13, TGOLN2, CADM4, MMRN2, TALDO1, LTBP4, CTSH, IVL, IFI30, PDCD6IP, LRG1, CD300A, APOA2, THBD, PRDX6, STIP1, FURIN, MYH9, ANXA6, PENK, TBCA, C1RL, CHGB, PLA2G2A, DNAJC25, HLA-C, MARCKS, ITGB2, HYOU1, LGALS3BP, GAPDH, SDCBP, HDGF, PRCP, CHGA, SPINK5, SNCA, DAP, SNCG, JPH2, CAT, LTA4H, CALCA, COL1A2, NRXN1, LTF, SULF2, P4HB, C1R, RAD23A, IQGAP1, PDIA3, KNG1, ASAH1, SERPINB1, SPRR1A, SERPINA7, VMO1, ARSB, S1PR3, PFDN2, ADIRF, RIDA, COL1A1, AHNAK, GM2A, CDHR5, SERPINC1, SHISA2, EIF4B, SHISA5, PTMA, COCH, KLK3, SCAI, PI16, SGTA, CMPK1, PCDHGC3, LAMA5, CD5L, THBS4, EFHD2, APOA1, ADD2, CTSZ, TINAGL1, VAT1, RTN4RL2, ORM2, TACSTD2, DDAH1, CD248, ANXA11, S100A4, GOLM1, FOLR1, OLFM4, PTPRN, GLRX, PRSS23, HEG1, SLPI, TOR3A, LY6D, TGFBR1, RTN4, RNASE4, HEXB, CST6, KLK11, GRN, PCYT1B, EFNB1, PROCR, CD177, VTN, CTSG, CLU, ECHS1, CPN2, PPP4R3B, COX5B, PDIA6, GDF15, PROSER3, B2M, LAMA4, YWHAB, BST1, ACTN1, CYRIB, ACTN4, HMGN1, COL6A1, NCKAP5, IDH1, CD99, CRYAB, PCDH1, ITIH1, LAMA3, NUCLEOLIN, PCOLCE, COL6A3, SERPINF2, ANXA2, CTSB, FBN1, SDC1, LDHB, MSN, FBLN5, MUC5B, MAN1A1, ZG16B, DEFB1, VCAM1, CDH11, HNRNPU, STAB1, NUCB1, CD14, PFN1, RNASE1, DEFA4, CLIC1, AMY2A, HPX, GLG1, MNDA, BTD, SPINT2, ACVR1B, HSPB1, PGLYRP2, PEBP1, CBX3, H1-5, HMCN1, WFDC1, ITGAM, DBI, SERPINB6, CTSS, MSMB, AGRN, LMNB1, CHL1, TWSG1, SLC44A4, EFCAB14, TFF3, ACTR2, ARHGDIB, LDLR, PIP, HOPX, APP, ACP3, FAM3C, PODXL2, PRDX5, MYDGF, RNH1, HMGB2, FCN2, A2M, FZD4, ANPEP, KLK1, MEP1A, MYL6, EZR, GSTO1, TFF1, KIAA0319L, LEAP2, CSTB, CALR, LYZ, CA1, PAPPA2, CD99L2, PI3, HBE1, PSMA4, HSP90B1, NPNT, GP5, C9orf40, SDC4, PRKCSH, QSOX1, SIRPB1, TXN, TF, RPLP2, BSG, TXNL1, SPINT1, MMRN1, DNAAF1, TMSB10, C3, ALAD, ANXA7, FXYD2, ELANE, CD7, MCAM, SDC2, BCAN, ANXA5, LCAT, OSCAR, GUCA2A, BPI, LYPD3, TKT, CCS, SOD1, ATP5F1A, ENDOD1, LCN1, CDH6, CD84, ITGB1, TMOD1, HRG, F12, FSTL1, UBE2L3, CUBN, LRRFIP1, RYR2, VSIG4, CD320, BPGM, CFB, CD55, AXL, VASN, APOA4, HNRNPA1, ARHGDIA, PLAU, CRTAC1, ZNF638, SCGB1A1, CAMP, TIMP1, NID1, APOF, S100A11, MIEN1, PGK1, NHERF1, GGCT, C4A, PXDN, NCAM1, YWHAG, TXNDC5, XYLT1, SEZ6L, SLIT3, HAVCR2, LYNX1, FLNA, GANAB, LRP1, PACS1, LAMA2, HNRNPD, INAFM2, AGTRAP, YWHAQ, SORT1, ATP5PF, AK1, CP, TMSB4X, ANXA1, SLURP1, CST3, CDC42, GP2, HMCN2, PTGDS, TNXB, IGFBP3, AIF1, SPTA1, BLVRB, PODXL, LOX, CALM1, DNASE1, HSPA8, KPNB1, C7, CFI, PTMS, SPINK1, CALB1, THY1, REG1A, NSFL1C, LY6H, HSP90AA1, PRPF39, ARPC3, APOE, PIK3IP1, COL2A1, SRC, HBD, RBP4, IGFBP7, PIGR, PCSK1N, ATP5F1D, VPS51, NGFR, IGFBP5, TTR, ACAN, NPC2, PRG4, LAIR1, COL18A1, IGFBP2, ATRN, APOH, SERPINA3, ICOSLG, PLAUR, STMN2, OPCML, FLNB, CA2, TNC, NECTIN4, CDH1, GDI2, HMGB1, SCARF2, GCHFR, UQCRH, YIPF3, LSP1, ANK1, RPS28, TFPI, TIMP2, FSTL3, APOD, TLN1, FGB, HBB, MMP8, PI15, PRRC2B, TIAM1, CAST, FABP5, H4C1, LZIC, MASP2, RUNDC3A, PRR4, DAG1, JCHAIN, DSC2, STMN1, INAFM1, LUM, ALDOB, SLC38A10, PLBD2, VGF, VIM, GAA, ATP6V1E1, AMBP, SBSN, MADCAM1, HP, BASP1, HSPD1, CORO1A, TPM4, CALML3, PPIA, BAMBI, SIAE, UMOD, CHMP5, CRNN, MPO, SERPINA5, PARP8, PKM, SPRR3, AZGP1, S100A9, PRG2, APOC1, PARK7, NBL1, GP6, SCUBE2, SH3BGRL, DEFA6, SLIT2, TGFBR2, S100P, ALDOA, LSAMP, TPM1, SLC25A31, CFH, HAMP, DDAH2, LCP1, RELT, TAGLN2, PPL, PLG, MDH1, LMAN2, CCN1, JPT1, HSPG2, CCN5, SPP1, PRSS8, TNFRSF1A, SASH3, FABP3, OGFR, TRPT1, PSAP, SHISA6, HTRA1, LGALS1, ANXA3, CD59, EIF2S1, FABP1, SCPEP1, IL18BP, QPCT, OGN, KIRREL1, AZU1, CAPG, EPB41, PSMA1, LYVE1, HSPA5, ITIH2, CDH2, S100A8, FN1, APOC2, CTSD, CNTN1, SOD2, CSF1, C8B, IGSF8, DLST, CFL1, HAS3, PSMD1, YWHAZ, FLOT1, GNS, VCL, CLEC14A, PTPRS, PPBP, LASP1, GPX3, ARPC2, GPC3, H1-4, NTM, SERPINA1, SECTM1, BCAM, TFF2, SST, AFM, LTBP1, ZC3H7A, USP15, SEMG1, IGFLR1, EIF3G, COL5A3, PGLYRP1, VWF, CD300LG, S100A12, LAMP1, ZNF185, DPP4, TNFRSF12A, CPE, CALD1, KRT18, MTPN, COL12A1, CAPNS1, SH3BGRL3, ENO1, DCD, CPM, MXRA8, ORM1, MUC20, COMP, CILP2, PLD3, TPI1, A1BG, MDH2, PRNP, MEGF8, LTBP2, C6, GLA, ARSA, PHPT1, SPARCL1, RNASET2, IST1, PITHD1, FCGBP, CFD, YWHAE, HBA1, NUCKS1, APLP2, UBE2N, EFEMP2, ITLN1, COTL1, PSCA, RARRES2, RETN, CTBS, CD9, CCN2, SEMG2, IL1R1, CTSA, WFDC2, HMGN2, LCN2, SORCS2, SPTB, CHIT1, GC, WFDC12, MMP9, RNASE2, HAUS6, TNFRSF10C, ROBO4, AHSG, VCP, ITGA7, CD27, MIS18BP1, ITIH4, MB

Column: oncotarget-09-33077-s002.xlsx-Sheet1-Unnamed_15
Caption: glycosylation sites belonging to 361 N-glycoproteins across the urine samples (Supplementary Figure 1A, and **Supplementary Tables 1**)
Genes (262): IL6ST, EDNRB, CD276, TMPRSS2, ASGR1, MAP4K4, PILRA, FGFR1, FBN1, ICOSLG, EVI2A, CPN2, ADGRF5, MSLN, HEG1, COL6A1, LOX, MELTF, ZFP36L2, LAMP1, SLC39A14, SELL, CYTH1, ORM1, SLC15A2, ADAM8, LTBP4, RNASE1, TNFRSF1A, SYNE2, CP, AZGP1, SULF2, CLU, VTCN1, FMOD, OLFM4, COL5A3, FZD4, FGL2, BCAM, ROBO4, CFI, LAMC1, FCGBP, DSG1, GINM1, LSAMP, CTSD, SUSD2, AHSG, UQCRQ, KNG1, JCHAIN, KLK11, CST6, GAA, PTGDS, LEPR, ITGAM, ITIH4, COLEC12, ORM2, SERPINA7, EMILIN1, DSG4, CTSL, CHL1, CUBN, LAIR1, GP2, ADGRG2, BMPR2, ACP3, SEMG2, CRIPT, F2, ANGPTL3, CTSC, CREB3L3, ISLR, RAMP3, CCL24, KRT18, CPB2, F2R, CDH6, SERPINA3, ACE, KLKB1, GTF3C1, S1PR1, TWSG1, PIK3IP1, NEGR1, FBXO2, WBP1, AXL, KCNE3, NBL1, HYOU1, C1RL, APLP1, CD7, SPINT2, OCIAD1, C7, CDH2, YIPF3, LAMP2, TNR, NEB, APOF, CD58, F10, AMOTL2, ELANE, PROM1, HSPG2, HPX, SERPINC1, C11orf87, BTN2A1, GOLM1, S1PR3, VASN, TRB, TFPI2, CADM1, PRSS23, AMBP, CUX1, TIMP3, APOH, SPARCL1, CLUL1, SERPINA5, NUCLEOLIN, LRP1, CRLF1, GGT5, ECE1, BST2, MMRN1, PSAP, IL18BP, SEZ6L2, SLC28A1, CEACAM8, CD27, UMOD, FOLR1, SLITRK1, MYO7A, GRN, PTTG1IP, TNC, GREM1, PROC, SLC39A6, HAO2, TNFSF13B, PDGFRA, LYVE1, ATP5PD, QPCT, BSG, TTN, ANTXR1, ICAM2, VCL, ITGB2, TOMM6, CD83, MPO, SUSD5, SERPINA4, BTD, GPC5, THY1, ICAM1, GDF10, HP, LRP10, FNDC5, EPHA1, BBS2, HAVCR2, NCAM1, FN1, SRP9, PENK, PODXL, LGALS3BP, HRC, EGF, LTF, PI16, GFRA1, SERPINA1, FNDC4, CPM, FSTL1, SERPINA6, PVR, DSC2, LRG1, SLMAP, IFNAR2, RNASET2, LAMP3, ACAA1, LCN2, ATRN, FAM174B, EDNRA, L1CAM, WFDC2, LMAN2, CD59, ATP6AP1, PCDHGC3, PIGR, TYRO3, MXRA8, CSDE1, TFR2, MADCAM1, FADS2, ITGB1, ANPEP, TIMP1, APOD, CGA, FAM174A, NPTXR, HNRNPH2, ADAMDEC1, MME, RNF213, CDH13, IGFBP3, LRP2, GPR37L1, SKIL, PRNP, AFM, CPE, TGFBR2, CLMP, LSMEM2, ARHGEF2, GPNMB, GNS, CD163, SBNO1, MEGF9, TF, TINAG, SERPING1, CADM4, CD44

Column: oncotarget-09-33077-s008.xlsx-Sheet1-Unnamed_15
Caption: and the detection of 887 desialo-O-glycopeptides from 160 O-glycoproteins (Figure 2B and 2C and **Supplementary Tables 7**)
Genes (668): TGFBR2, FSTL1, CAB39, TM2D3, EPHA4, BCAM, SPINK5, DLK2, ROCK2, TPBG, PPP4R2, PLBD1, QSOX1, S100A11, CLCA4, C11orf24, LCN2, CD58, ANGPTL7, CHADL, CHMP7, ERMAP, CDH16, JCHAIN, LAMA5, CXCL16, SERPINA7, S1PR3, LAT, APOH, TNFRSF11A, CLUL1, PTGFRN, THBD, FGFR3, SLC12A5, SORL1, GPC1, ASAH1, HK1, ELFN1, PROM1, TIMP1, ANPEP, FAM3B, ACAA1, NCAM1, ATRN, FAM174B, PDGFRA, LTBP3, TFR2, ITIH2, IFNGR1, FRRS1, FCER2, PRND, ITGB1, MINPP1, C4BPB, ICOSLG, TMEM108, PCDHGA9, IL6ST, PRG2, TNMD, MICA, ACE, PXDN, LTBP4, GP2, CD109, CTSL, MMRN2, SEMG2, MUC12, MXRA8, ANO6, PODXL, BSG, CP, LRRC15, ADGRG2, ROBO4, COLEC12, FNDC5, LAMC1, SLC1A4, ADAMTSL1, APOF, SERPINI1, LTBP2, CGA, JAG1, APOD, ADAMDEC1, NPTN, INHBB, STAB1, EPHA1, ROR1, SIRPB1, VCAM1, TBK1, KL, BMP10, DHX36, PIGR, CUBN, APC, B3GALNT1, CD33, BTD, PLBD2, RXFP1, TNFRSF19, UQCRQ, NEB, CNDP1, PPP1R3A, LRRC19, PDGFB, HNRNPK, TLR2, MST1, LMOD3, FBN1, TCN1, SKIL, FGFR1, TNFRSF14, LRP2, ACAN, CADM1, SPTAN1, BGN, ATP1A1, AQP1, TMEM200B, NEGR1, CLTRN, BPIFB2, CST7, PLS3, CFI, MBTPS1, CYTH1, CDH2, FN1, OSMR, SYK, GGT1, SERPINA1, SERPING1, AZU1, CR1, PRSS23, HLA-DRB1, PTTG1IP, NEU1, GBA1, EVI2A, EFNB3, FGF18, SLC3A2, CACNA2D2, CHGA, ISLR, KDM3A, CTSH, AGTR1, SLITRK1, SERPINA3, HYOU1, ALCAM, KREMEN1, CD59, NRCAM, ITM2B, MYH11, JAM2, GPC5, ADAMTSL2, VTCN1, PCDHGB6, CNTN1, PVR, CFH, PCDH12, CPE, CD44, PLTP, AMIGO1, TNFRSF10C, ERC1, PPP3CA, CPQ, MME, CDH13, SRL, ITGA1, TINAG, MCM4, ERVMER34-1, LGALS3BP, CTBS, MYCBP2, PPIB, PLA2G15, IQSEC1, NECTIN1, PSAP, APOM, PRPF8, PTPA, ORM1, ADAM10, CSNK1D, IFNAR2, CDH6, MSLN, LAMP3, BMPR2, QPCT, TMEM248, NBL1, MRTFB, ADA2, HSPG2, IL10RB, B3GNT2, KDR, ATP5PD, LAIR1, CD40LG, SOD3, A4GALT, SGCB, HPX, SERPINC1, BTN2A1, MELTF, CDH15, ABCG1, FOLH1, LTBR, PTPRN2, SCARA5, GPR37L1, EGF, PLAA, BMP1, KLK11, ASPN, LOX, OLFM4, DSG1, TSPAN1, GPR107, GP1BA, TSPAN6, CPB2, OGN, ART4, HSD17B4, CD163L1, CADM4, SUSD5, AXL, SIGLEC1, SLC25A24, PTPRN, MUC2, EDNRA, U2AF1, HLA-DRB3, HS6ST2, MPO, COL6A3, CILP, ATP6AP1, IGFBP3, LAMP1, LIFR, PIK3IP1, ASGR1, TYRO3, SLC39A6, GREM1, ITGAX, PAPPA2, COL5A3, DKK3, NUCLEOLIN, LUM, UNC5D, HSP90B1, PCDHGC3, C11orf87, TNR, F2, CD27, SFRP4, PCDH1, CRISPLD2, F8, IGF1R, EMILIN1, FMOD, PDCD1LG2, LSMEM2, PENK, ITIH3, SEZ6L2, HRG, RAMP3, L1CAM, TM9SF3, BST2, TRRAP, CD177, TMEM25, IL13, CD207, CADM2, KIT, COL6A6, SERPINA4, STT3B, M6PR, LTBP1, ARHGEF2, NELL2, CFB, NAPSA, CETP, PTK7, KNG1, SLC39A10, ITGB2, CD63, KTN1, KRT18, NMUR1, A1BG, CRIPT, LDHA, DCBLD1, SV2B, CD83, SYNE2, MRC2, UPF1, EXOC4, MARCO, TRDN, RBBP5, RIF1, PRKAR2A, SORT1, TAGAP, TAF1D, PROC, NPTXR, VWF, ST3GAL1, CD36, GMPS, CSPG4, RPL7, PTPRG, ACTL6A, ACVR2A, SLC24A2, ELMO1, UMOD, EIF3G, PTGDS, DSG4, ATXN2L, CD209, AHSG, KCNE5, PEX11A, CEACAM8, SSH1, GINM1, VASN, PLOD1, SIGLEC5, P4HA3, LRP10, SCUBE2, PRNP, HRC, FAS, SGCD, SYTL1, GGT5, PTPRF, COL6A1, SEMA5A, HEPACAM2, PECAM1, PTK2, NELL1, COL6A2, ICAM2, CDK9, NTRK2, GPAM, MADCAM1, LAMP2, RNF149, BAMBI, F11, KBTBD12, LSAMP, CSDE1, FOLR1, KCNE3, SP110, PTPRM, FBLN1, PSMB10, TMOD3, CPN2, CREB3L3, HAVCR2, CLDND1, ELANE, ADAM8, LYPD3, SERPINA6, GLUD1, ACE2, SLMAP, ANTXR1, ORM2, ITIH1, SCG2, PILRA, OCIAD1, DSC2, ADGRF5, ITGAM, LRG1, B4GAT1, GLG1, TWSG1, SPRN, GAA, VCL, ICAM3, PLAUR, DNER, LTF, FGL2, FZD4, ICAM1, CHL1, GDF2, TYRP1, SCML4, PLAU, ECM1, LMBRD1, GAL3ST1, MPZ, TF, YIPF3, AGRN, FBXO2, ADAMTS2, RBM43, CXADR, MIS18BP1, HLA-B, CEMIP2, CEACAM7, ENPEP, FNDC4, TNC, TMEM182, TIMP3, CNR1, GOLM1, FAM234A, CD74, CUX1, YBX1, MRE11, CCDC126, CACNA1S, GNS, SLC2A4, IGF2R, MAN2A1, NAV2, NIPBL, NEO1, GFRA1, EPHB2, OPCML, RNASET2, HMCN2, CD7, AMBP, TMPRSS11E, SUSD2, SMARCA2, TACSTD2, GFRA3, TTN, ABCC2, C3orf80, CCN4, KMT5B, ABCC1, MGAM, DOCK9, CRLF1, FAF2, PATJ, WBP1, ZNF623, LYVE1, UNC5A, SMARCE1, GRN, GCGR, ITIH4, MERTK, FCGBP, THY1, FBLN2, HEG1, AKAP8L, CST6, IFNAR1, EPHA3, KLRK1, CHGB, HLA-A, VCAN, APLP1, SPINT2, DNASE2, RTN4R, PTPRZ1, AMOTL2, SERPINA5, MPZL1, RNF213, CPM, CTSC, SLITRK4, LEPR, PCDHGB7, CRB2, LRP1, SLC22A7, IL17RD, TFPI2, PLXDC2, CACNA2D1, MRGPRF, SHISA6, F2R, ADGRG6, MUC5B, WSCD1, CEACAM5, CNOT10, PSCA, ANGPTL3, AZGP1, SPON2, IARS2, DPEP1, SHISA7, SPARCL1, PNPLA6, FAM20A, MUC4, COCH, F12, LMAN2, HP, ETAA1, CD276, TMEM59L, CLU, ACP3, DCAF11, CD38, EXOC6, VNN1, RNASE1, AFM, PLD3, CACNG6, NSMCE1, MMRN1, ECE1, GPNMB, JPT1, DPP4, ZNF557, NAGPA, WFDC2, SELL, SLC39A14, SLC44A2, ARHGAP12, TFPI, ZFP36L2, LYRM1, LY6G6C, BLTP3B, CREG1, SLC28A1, CDH19, SERPIND1, COL18A1, VTN, GPR37, TNFRSF1A, CD163, FAM174A, NCR3LG1, MEGF9, PGLYRP2, CLMP, SLC15A2, RNASE2, DSG2, INHBE, IL4R, ADAM17, CSF1, ITGAV, DDB1, TNFSF13B, PCDH17, TNFRSF21, TOMM6, HNRNPH2, TSPAN3, HSPA13, ENDOD1, CCL24, TMEM9, ELFN2, PI16, FAM151A, ASGR2, CDHR5, KLKB1, OGA, PTPRJ, HAO2, KCNE4, C1RL, IL18BP, GDF10, TMPRSS2, CPVL

Column: oncotarget-09-33077.nxml--Intact_N-glycopeptides
Caption: in UniCarbKB [38]. Besides, we considered only intact glycopeptides displaying fold changes greater than **1**  Differentially abundant intact N-glycopeptides identified in PCa and BPH urine (PCa = 5, BPH = 4, limma test, q < 0.25)GeneHexKNG1IGHG1IGHG2IGHA2AMBP6AHSGLTFAPODSERPING1UMOD475SERPINA6CLUCD59LOXSERPINA4PTGDSNBL1LRP1WFDC23LAIR1PIK3IP1
Genes (18): KNG1, APOD, WFDC2, UMOD, AMBP, AHSG, PTGDS, LRP1, LTF, SERPINA4, LAIR1, CD59, SERPING1, LOX, SERPINA6, CLU, NBL1, PIK3IP1

Column: oncotarget-09-33077-s010.xlsx-Sheet1-Unnamed_18
Caption: N-glycopeptides and desialo-O-glycopeptides, de-N-glycosylated peptides and non-modified peptides, are shown in Figure 2D and **Supplementary Table 9**
Genes (794): BPI, CAMP, VGF, TIAL1, ELMO1, ADGRL4, ARPC3, VDAC2, CLSTN1, MYH9, C4A, EFNB1, CFI, TNR, ANGPTL3, SIRPA, SERPING1, UBR4, ATXN7L3, CCS, PXDN, MADCAM1, CRIPT, NUDT22, LRRC19, CD84, DKK3, SEMG2, IGSF8, RAB31, YBX1, IGFLR1, MUC5B, LYNX1, SYNE2, KIAA1217, SMO, KNDC1, HBEGF, CADM1, WFDC2, GAS1, MIS18BP1, EFEMP1, ARHGDIA, FOLH1, ANXA3, PROZ, CYTH1, AMBP, FGF7, WFDC12, AGGF1, FUNDC2, PLD3, CRLF1, SETD2, VTCN1, TNFRSF10C, LTBP1, EPHA1, IFI44, HUWE1, IQGAP1, RTN4, HERC2, AGO2, SLC44A2, DLK1, OGN, ANKRD52, EPS8, ZNRF2, CRNN, NGFR, GM2A, HNRNPU, MFGE8, BLVRB, LCN2, SERPINI1, TMSB10, CTSG, AKAP8L, ITGAV, ENPEP, CSF1, CELSR1, HSP90B1, SRL, AHSG, RNASE1, COCH, GAL3ST1, L1CAM, IFNAR1, CD7, PARP14, MCMBP, PIGR, EMCN, CCN1, CLU, NEB, YWHAB, MORC3, PTPRN, PRELP, USP24, ANXA11, MPEG1, RBP4, CTBS, IPO8, SRSF3, COL1A2, USP32, CDC14B, HAVCR2, S100A8, CST3, GNS, TSTD2, VCL, SH3BGRL3, NLRP1, UBE2N, BIRC6, AGTRAP, TIMP1, DNER, ITGAM, PDCD6IP, TWSG1, CALM1, S100A9, ICAM3, PARP8, CORO1A, CD14, FURIN, TGFBR2, AHSP, DEFA4, CTNNB1, SERPINF2, PPIA, KDM4C, S100A6, SELENOP, TAGLN2, CTSL, CSF1R, EMILIN3, TNMD, IVL, KRT18, CCL24, LRG1, LTF, TNFRSF19, YWHAZ, LYPD3, SAA4, ADAMDEC1, F8, HSPA5, STIP1, VCAN, TAGLN, VMP1, C3AR1, PPFIBP2, IPO5, BPTF, DPYD, ABCA8, F2R, FN1, CTSS, NOP2, SERPINA1, LTBP2, MDN1, JPT1, CD177, SDC2, OLFML3, FGFR2, VIM, AGRN, CEACAM5, PAPSS1, SMARCA5, ORM1, STT3B, TYRP1, GMPS, APOD, ZC3H7A, MYL12A, ARHGAP12, YME1L1, RPF2, RBM43, MACROH2A1, CST4, GLYR1, KPNB1, LGALS3BP, MACF1, GCA, GPR107, TNK2, SLURP1, CD300LG, ALDH1L1, CPD, ITGB1, FNDC4, PGD, FGA, SHISA7, LOX, EIF4G2, KTN1, CC2D1A, LEAP2, AMOTL2, CD320, NFIX, PTGDS, COBLL1, FLOT1, CALD1, PPIL2, HBB, NCSTN, ATRN, PDGFRB, PCOLCE, GLB1, PRPF6, PTPRN2, ZNF624, ATP6V1E1, STAB1, GLDN, ECE1, SOX18, S100A12, NAPSA, SGTA, KDM4A, AFM, CD163L1, TFF3, PAPPA2, PGK1, CSDE1, YIPF3, RETN, TKT, PDGFRA, APOH, FAM174A, TMEM182, RLIM, EFEMP2, SCARF2, WDR77, CSPG4, OLFM4, N4BP2L1, IL20RB, ZNF146, FSTL3, MYH11, SERPINA7, COL6A1, BPIFB2, FAM3B, TPBG, LUM, SEZ6L, ORM2, ZFP36L2, SEMG1, EDN3, COL5A3, KLK1, DEFA3, PCDH1, CSGALNACT2, ANK1, HSP90AA1, EHD1, SPINK5, AXL, CDC14C, MAN1A1, FGF10, CAT, DNASE1, VCAM1, GALNT10, CACNA2D1, HMGB1, PGA5, CTSD, RIF1, GGT1, P4HB, MMP8, PARK7, NUCLEOLIN, QSOX1, HBA1, STAT3, CD63, WARS1, PRKDC, CA1, PIK3IP1, F9, PTPRJ, ACTN4, HEG1, NFATC2, ITPR2, HSPA8, DPEP1, RGS14, LAMC1, DOP1B, EFHD2, MYCBP2, FBLN7, TNXB, INHBE, FGL2, IDH1, SERPINA6, RNASET2, FGB, FXYD6, VASN, TNFRSF12A, CAPG, DSG2, ADGRF5, FLNA, EGF, IGFBP7, ALCAM, PACS1, PFN1, IL33, PCDHGC3, SST, TPST2, F2, CPM, MRPL57, UBR5, LAMP2, PRKCSH, CLIC1, IGF2, S1PR3, COL6A2, CFH, HTRA1, ABCB1, ICOSLG, GAA, PGLYRP2, ACP2, PLG, ALDOA, ADA2, PCSK1N, FCER2, RPS28, ROBO4, CILP, ICAM2, FAM3C, ADAM8, CENPC, CD59, HBD, SHISA6, PKM, GP2, CD276, TAGAP, AZGP1, PLD1, ITIH1, POU2AF1, THY1, IL1R1, ACP3, IPO11, SLIT3, SLC25A45, JSRP1, AZU1, FSHB, PI15, SCUBE2, SLC39A5, ACAA1, ENG, ATP5F1A, SLC2A10, ANPEP, NUP160, ARSB, TMEM219, DPYSL2, PRDX6, FDCSP, UNC5A, GOLGB1, GLRX, FLOT2, SBNO1, GOLM1, AQP1, CPB2, MAGED1, NPR1, SRC, RBP7, SRP9, MCC, SPARC, C11orf24, CITED2, RBBP5, OSCAR, INO80C, MCAM, MMP9, MASP2, XRCC6, SLC38A10, TTN, LCP1, MPZ, CTSH, THOC2, LGALS1, GC, APP, ZBTB38, TNC, MTOR, SERPINB6, TACSTD2, MAP3K5, VCPIP1, SECTM1, C6, CACNA1S, EIF4G3, MSLN, TLN1, SND1, TMEM120A, TOMM6, PTMS, ENO1, EIF6, DENND5A, ACAN, BASP1, KITLG, EVI2B, IQSEC1, PICALM, DHX37, EPB41, CALR, SLC39A6, SBSN, CDHR2, ACVR1B, LAMA5, LAMP1, HBE1, RNASE2, BTN2A1, DOCK9, VSTM1, CMPK1, DSC2, PIP, TFF2, TF, CSTB, APOC1, CNTN1, MARCKS, LAMA4, SP1, JCHAIN, CUBN, ITGB2, SPARCL1, ADI1, CAMTA1, CD38, UMOD, GAS7, EMILIN1, KNG1, NCKAP1L, LAMA3, CA2, C8B, KLHDC2, TNFRSF14, LSAMP, CDC42, TGOLN2, LMAN2, KDM3A, SOD2, NPNT, ZNF836, XYLT1, F2RL3, APOBR, IL18BP, EPHB4, HNRNPA1, SECISBP2L, HSPA1B, CD44, NFRKB, EDNRA, PDIA4, ACTR2, MSN, TERF2, MPO, UQCRQ, LDHB, SOD1, AGTR1, CLTC, CDH13, ASAH1, PSMB10, TINAGL1, BAG5, HPX, FNDC5, GJA1, HMCN2, ACTN1, GSTP1, POLR1F, WFDC1, F12, FAS, SERPINI2, MFAP1, MAP1B, CEACAM8, RUNDC3A, NBL1, LRP2, MDH1, YAE1, HP, IGFBP3, MBTPS1, GGT5, C1RL, DENND5B, ANXA6, NEGR1, A2M, CDK9, PRG4, PPP4R2, SLC13A5, FMOD, SLC28A1, MED14, COL2A1, IARS2, RAP1A, SUSD5, ACTG1, PLXDC2, APOM, GP5, AKAP9, HNRNPK, SCARA5, ATOSA, RPL7, AIF1, PI16, SERPINA4, RNF103, FOXO3, BTD, H1-4, SERPINA3, CX3CL1, KIF5B, NPC2, FGG, CPE, FBLN5, CEACAM4, ARHGDIB, ITGAX, SVEP1, B3GNT2, LIPG, MDC1, FAM151A, CLCA4, LAIR1, SORT1, C7, KMT2D, IFI30, CERK, B4GAT1, AGT, GRN, SORCS2, MTUS1, CYP7A1, INTS7, MYL6, C3, FSTL1, IFT27, SLMAP, SOD3, ANXA2, ATF7IP2, YWHAQ, LYZ, SERPINB1, DAB2IP, ADAM10, ARPC2, NTRK2, SHISA2, CFL1, MGAM, PCDH12, ABCC2, F5, PI3, VCP, TCN1, AREG, MSMB, GPR37, COL1A1, SNX18, VWF, TTR, SLC25A24, UBE2L3, BCAN, INAFM1, CCN5, BAZ2A, ABCA2, RESF1, ADM, FLNB, SLC3A2, F10, INO80B, CD27, APOA1, MARCO, PSAP, COX5B, ARHGAP24, ITIH2, RNF213, NIPBL, SLITRK1, OGA, OSMR, SPTBN1, TCF12, SPINK1, ARSA, PRNP, DDX60, RELL1, CAMK1D, HMGB2, NHERF1, SPP1, FOLR1, CETP, CFB, PROM1, PEX11A, C1QA, CBX3, ADGRG1, PTPA, LIMS2, MEGF8, SFRP4, ALDH1A1, OPCML, SPRR3, STK33, TMSB4X, NT5DC1, FBN1, HYOU1, FNBP1, UBE2Z, WDR74, RCC2, EIF2AK4, CD74, SORCS1, SLC39A14, LDHA, STOM, LY6H, MFAP4, MMRN1, SERINC1, PDIA6, INAFM2, BBS2, HRC, ITIH4, TGFBR1, MXRA8, SNCG, TALDO1, LRP1, EREG, ANXA1, NCF2, TPM4, CD160, HSPA2, PLAU, CFHR2, HSPG2, C9, CLEC14A, LMO7, FBLN2, TNFRSF21, PPL, KBTBD12, CRISPLD2, LSP1, NEO1, CALY, PVR, LSM14B, CST7, ACTL6A, FCGBP, KIF16B, GPR37L1, QPCT, RNF13, SHISA5, TPI1, ZEB2, B2M, CP, DEFA6, LTBP4, LRRC25, FGFR1, GNAS, SLC2A12
